Paper: PMC8719164 (part 2 of 4)
Source: Rummagene, which extracts columns of genes from supplementary tables. Genes are given as human symbols even where the study used another organism, and not in the table's order.

Column: DataSheet2.xlsx-Pre_vs_post_osteogenesis-Unnamed_1
Caption: Click here for additional data file
Genes (2027): CYB5A, CRABP2, ATP6V0B, ECH1, DDIT4, MT-ND4L, WNT5B, ADAMTS6, RILPL2, GOLGA2, FOS, NIP7, PRPS1, B4GALT1, IGF1R, CCT2, SERPING1, SULF1, SLC38A1, COL4A2, PSMD4, UROD, MPDU1, EML4, ST13, STARD10, MAGI1, APH1B, RUNX2, NIPSNAP3A, ADD1, UACA, MT-CO2, SKI, SYT1, MRPL24, SLC46A3, SMIM30, IDH2, PPIE, ANXA5, NAV2, NR4A1, AP1S2, SSB, SON, NBPF26, MCOLN3, CEP350, ATF4, CCDC14, TMBIM6, ARF4, COMMD4, NGF, PSMC4, SRD5A1, LOXL2, LAMB1, PDXDC1, CENPV, MCFD2, NAPA, FMO3, CEP170, NOSIP, USO1, GRAMD2B, CYP1B1, SNRPB, TGM2, MT-ND1, ADI1, DEPP1, AK1, EIF4E2, ZDHHC12, CCNDBP1, RBM6, DRC11, GPNMB, FZD1, OSBPL9, RRBP1, KMT5A, MT-ATP8, ARID5A, DENND2B, DKK2, AGPAT2, ZCRB1, GPR108, RPS18, ALG5, PGRMC2, RSL24D1, LTA4H, PUF60, ZNF462, IGFBP2, ZBED11, FGF2, HCFC1R1, SRA1, PHF20L1, GSN, PHKG1, BCAP31, TSPO, AHRR, NELFE, ORAI2, COMMD6, ERI3, MRC2, MED27, RNF113A, TCF12, ESD, MN1, PNPLA2, C1GALT1, ANGPTL4, CPLANE1, ATP6AP2, VAMP2, GCHFR, VEGFA, CCDC80, AP2B1, MASP1, FLNA, MKX, RPL26, LGMN, XRCC6, IGF2BP2, ABCC3, SORT1, CRISPLD2, CSAD, CCN1, FERMT2, SEMA3C, SERPINE1, TP53I11, HAPLN1, MFAP2, PRPF31, ZC3H7B, NDUFA11, IL32, RAI14, TM2D1, WDR1, FMO2, PYGB, TMEM130, FRY, CDC42SE1, RTN4, FGF5, MFAP4, SYNC, LMNA, PODNL1, PDIA4, PLP2, ZMIZ1, UGCG, HTRA1, TMEM237, ISG15, CMTM3, SDHAF2, MTF2, CBX1, EPHX1, RAD23B, ACTR3, DLC1, GANAB, MPLKIP, EMP2, CCL2, OTUD7B, RBX1, COMP, NCS1, VPS28, DNAJB11, PF4, SNX29, PAPPA, FBLN1, YBX3, COL3A1, ANTKMT, RPL24, PCOLCE, CXCL1, SCD, SMG6, SNRPB2, GOLGA4, ANKRD29, BCL6, PTGES3, PHB2, ADAM12, MRPL33, WASF3, PLAT, SGCD, EIF2S3, SKA2, CD82, TENM3, ANKLE2, ZFAND3, PRMT2, NAPRT, IBTK, UBE2N, ABI2, CHIC2, SEC11A, IFI6, CD164, ITPRIPL2, BHLHE40, RHOC, FKBP9, SCG5, KLF4, SSC5D, ABCA1, MRPS34, HAGH, SPIN1, RGS10, EPAS1, TPX2, BICC1, STEAP1B, NECAP2, RIN1, PHLDA1, XYLT1, CERS6, ALCAM, NRP1, NOTCH2, MARCKSL1, FEZ2, ALDH4A1, PPP1R12B, F3, PLXNA2, ERP44, TMEM200A, NDUFA3, IDH3B, GINM1, LOX, SEMA5A, RER1, INO80C, KDELR2, TSC22D2, LMOD1, XYLT2, HSP90B1, FAM180A, CLCF1, PCDH9, SKIC3, SLC16A2, LSM3, FBXL5, RPS13, MCUR1, ZNHIT6, SPTAN1, ACTC1, LTBR, FBXO32, ALPL, CHMP5, ATP6V0E1, AMFR, ATP6V1D, PLAAT4, PLPBP, CEBPD, GEM, UBA6, HNRNPA2B1, TRAM2, RPL36, GAS1, TMED4, SMARCE1, SPHK1, EPN1, SEC61B, NDUFS5, H2AZ1, TANC1, RPGRIP1L, CD151, TTC3, TYMP, PLOD2, UQCRC1, DDAH2, GRINA, DDIT3, GOLIM4, ENO1, DCTPP1, PCGF5, NBPF19, SCN9A, NACA, OMD, PHACTR2, SNAPC1, LRP1, GULP1, CTSD, RIN2, RNASEH2A, BRMS1, PSG4, PRDX5, HRCT1, NCKAP1, PDGFRB, NTN4, AIFM2, ATP5MK, CDH13, OCIAD2, OAZ1, COX20, TMEM178B, SOD3, ATP5F1E, MIEN1, ARHGEF7, CKS2, NOTCH3, B4GALT5, TRIAP1, NOP56, TMSB10, RTKN2, PRR7, SNX3, PRKACA, VAT1, HNRNPU, PFKL, MORN2, NEK6, TUFM, PSMD8, HP1BP3, POLR2G, RAMAC, CST3, LSM5, LSR, HOXC10, PLPP1, C5orf46, RPL27A, ITGB1, CD68, CDC42, PSMG3, TES, PSMB3, IFI27L2, CASP4, RBMX, PER1, ICAM1, RPS24, ANKRD30B, SERTAD4, CMTM6, CNP, EIF3F, APBB2, HIPK2, REV3L, NUDC, PIM1, ADH1B, FAM174A, TMF1, NLRP1, AKAP13, ANKRD36C, KCNK6, AAMDC, FOSB, COL4A1, GDF5, HAS2, NDUFA13, GSTP1, NEXN, BCAT2, DBN1, SUMO2, AGTRAP, REEP5, YWHAH, ARSJ, C14orf132, TRAPPC1, PEAR1, TMEM258, ACTA2, TEX264, SPTY2D1, MRPL34, RBFOX2, JUN, WDR45B, TXNL1, ID3, ATP6V1E1, LARP6, TGFB1, TK1, GALK1, ENC1, NFIA, ARPC5, CFI, PRKDC, GSTO1, RPP25L, EIF4A1, MRPL22, DDIT4L, NINJ1, OLFML2A, PRKCA, NPTN, RPL39, ALG3, TIMP3, PAWR, BNC2, YPEL2, NDUFB4, ARHGDIB, RPS6KA2, RAB29, NFIX, ANXA6, CSF1, SYAP1, CD63, A1BG, GCC2, TMEM147, RALGPS2, ALDH7A1, ATRX, ATN1, ARPC5L, OSER1, PSME2, TUBB3, EIF4B, AURKAIP1, RASAL2, SLX9, NUCB2, EBF3, ERMN, PITX2, ACAN, DZIP1, RPS21, SERF2, MEIS2, OARD1, WDR18, PRCP, NUDT8, COA3, CRIP1, SNRNP35, SPATS2L, PHLDA3, GRPEL1, UQCR11, NT5E, SLC39A14, FLNC, ZNF593, PPP2R3A, ITGB8, PDHB, ERGIC1, SLC4A7, IER5L, PDE1A, BOD1L1, GGT5, IMPDH2, FTL, GET3, SLC1A4, CDC42BPA, ADAM19, PPP2CB, TCEAL4, NUPR1, ADNP2, MAF1, PRICKLE1, C1D, CERCAM, NUCLEOLIN, PTTG1, ISG20, MT-ATP6, AHDC1, EMB, SLC16A4, STK38L, WWC2, MIDEAS, CCNB1, WNK1, SLC2A4RG, RBIS, HNRNPF, HM13, MFF, CLU, GPATCH4, APOD, EIF4EBP1, SFRP2, JKAMP, ANGPT1, LDHA, PARP3, DBP, MPV17L2, PLEKHA5, UQCRH, BMERB1, CIAO2B, HIGD1A, PRDM16, TCEAL3, LSAMP, LMAN2, SPOCD1, ROMO1, CD276, ARHGAP23, IFT80, DLX2, CPM, FAM162A, GPC6, CYCS, WTAP, RHEB, ATXN10, OSBPL5, POMP, STK17B, MGLL, TIMM9, PSMA4, RPL22, SETD5, FAM107B, LOXL1, USP34, YIF1A, ZFX, RPL21, ARB2A, GTF2I, DUSP1, SPNS1, GPX7, CLMP, TPCN1, ZBTB20, TP53I3, ETFA, UBE2L6, H2AJ, RPS26, YBX1, MT-CYB, CFD, DRAP1, PROCR, ABTB1, SUMO3, TMEM45A, TBC1D19, C6orf62, RAB13, TMEM208, ALDOA, COPS9, PLEKHG5, THBS2, RPL31, RCAN1, TBX3, CHP1, CFAP36, APOBEC3C, MED31, TMEM59, APMAP, GLUL, ATP10D, H4C3, GOLT1B, NAP1L1, ARRDC1, PHGDH, GPKOW, BTF3, PGK1, RPL36A, MMP2, MED11, COPE, SLC16A3, SMAD7, RAN, TOMM7, SERINC5, SMC5, ADARB1, RRAS, EIF4A2, HES1, ANKRD13A, ADIRF, PTK2, SNAI1, C5AR1, GOLPH3, GABARAP, SNRPE, STOM, TBCA, CTXN1, TCAF1, HNRNPH2, TCEAL1, FRA10AC1, BCAT1, COX16, HMOX1, SIGIRR, RPP30, LBH, HSPBP1, CYC1, RIOK3, ADH5, ACAA2, FOXK1, UBE2V1, MBOAT2, CRIP2, ZC2HC1A, CARD19, WLS, PSMC2, TULP4, COL16A1, PTGES, CCT5, IRS2, G6PD, AZIN1, UBC, ADCY7, ZNF33A, JAK1, FBLIM1, NUDT3, MEST, AFF3, CTSA, ZNF148, TXNDC12, CHD3, PSAT1, COMT, WDR43, SREBF1, PTPRG, CAP1, IFNGR1, MICU1, ATP5F1B, KRT18, TXNRD1, OSTM1, LSM12, AARD, LMCD1, CYP24A1, CFLAR, CDC37, CCT4, POLR2E, NBPF14, LAPTM4A, TTC28, ATP5MG, NDE1, RPS4Y1, CHSY3, EBNA1BP2, COL1A1, NONO, IMPA2, GSTM3, TNPO1, LRP5, CAPG, B3GALNT1, LDLR, SLC16A9, EFEMP2, RPS7, HBP1, PPP1R14A, JADE1, CKAP4, GNAI1, CLEC11A, ZFTRAF1, PLPP3, EEF1B2, KDSR, RARG, RUVBL2, TFAP2A, TMEM160, PRKD1, SDHD, CCDC34, C1orf53, C1orf54, MYO1E, P2RY6, SMAD1, FAM222B, ATP1A1, UPP1, ARHGAP22, TNFRSF19, MYOF, LHX9, NBEAL1, CCNG1, FAM133B, IGFBP7, YIPF6, HSP90AA1, RPS15, TOR1AIP2, ENPP2, PDRG1, RPS23, TMEM256, TXNDC9, TCF3, DPT, COX7C, HIF1A, SPECC1, JOSD2, B4GALT2, RPS17, INSIG1, TSG101, RBP4, HSPB2, IARS2, EYA2, CHCHD2, CEBPB, TUBB, EMC7, IFT43, MAGED1, NUDT16L1, LDHB, SMC2, NET1, B3GAT3, PCDH18, KRT19, UBE2B, DHRS4L2, CCDC88A, PMF1, EGFR, NEK10, GOLM1, SZRD1, YWHAQ, USP53, LASP1, CYGB, CLPTM1L, FAM20A, CCN5, NOL3, TNIP3, NDRG3, HACD1, TGIF1, SMAGP, SPCS2, SMOC1, CALD1, ANG, C1orf52, AIP, CYBC1, BGN, DYNLRB1, BBLN, CSPG4, LRRC75A, PLXND1, FAM89B, CCT3, SLC39A10, DLG1, NEK7, EIF3L, VAMP5, PROS1, SRPX, GPC4, KLF7, LRRFIP1, PGD, PTK7, FXR1, MAFG, AP3D1, MRTFB, PSMC5, PLAU, NSA2, PNRC1, SAMD11, NDUFA8, PSMD3, ASS1, MYH9, SDC2, VIT, NOL4L, DDX6, ATP5ME, HPCAL1, HNRNPH3, DOCK5, NTHL1, NCBP2AS2, RND3, DYNLT1, OSTF1, C1R, ATP1B1, ZNF365, RPL35A, SUPT5H, SERAC1, PRRC2C, SDF2, CALCRL, WAPL, EFNA5, BPI, RAMP1, TBCE, ZC3H6, WDR54, BCL3, PPP1CB, CDKN1B, DPM2, RPL10A, AK4, RNF141, EIF3I, RNF145, VEGFB, FOXP1, PENK, BAZ1B, TMEM205, SRSF11, EVL, CISD3, CD81, SUPT4H1, PAIP1, IVNS1ABP, WNT5A, CIB1, DEGS1, GLIPR2, HOXB2, DDRGK1, PPP3CA, TMEM18, FBXL7, HNRNPL, B3GALT2, PTPN13, MID1, LRPAP1, NUDT5, ENG, SNRPF, JAG1, COL18A1, CD58, UBL5, ANKRD1, DDX39A, CYSTM1, ECI2, MALT1, EEF2, DNAJC4, PLD3, ANPEP, HAPLN3, PPP1CA, CTNNAL1, RYBP, SPRY1, TAGLN2, ALG8, APRT, ZNF503, GPI, TNFRSF1A, VIM, RPL38, PFDN4, PTRH1, GADD45B, TNC, NDNF, RPL6, NDUFAF3, PBX1, RPL27, TMEM14B, PDLIM4, PSMD7, RAB23, THBS1, DEPTOR, PLK2, CNN3, HES4, MAP1A, CADM1, FHL2, NDUFB1, CXXC5, FOSL2, FAM229B, ANKH, SORBS2, NDST1, ELN, UBE2E3, HMGB1, COL11A1, PTP4A2, MDH1, GPR176, SRPRB, TNFAIP8, COPS8, ZG16B, NDUFA1, RPL41, FYN, TMT1A, MRPL55, SQOR, RBPJ, FKBP8, JAGN1, DAAM1, HEG1, RSRP1, EHBP1, TIPARP, RHOB, RGS3, APPL2, ERRFI1, NMT2, AUP1, COL12A1, SRGAP1, CCDC124, PRRX2, MRPS26, PYCARD, MYL6, NUDT4, UNC50, DIAPH2, RPL17, ANKRD12, CTSC, PYURF, SULF2, KRT8, TKT, SEC31A, CXCL12, GNAS, GALNT1, PMP22, HDDC2, DCAF13, FAM234A, VMP1, PIH1D1, PFDN5, MRFAP1, AP1S1, WHR1, AIG1, KLF6, ACKR1, NFATC4, RGN, BLOC1S1, APELA, LIMK1, NFKBIA, PRDX3, FOXD1, DCTN6, RPS19, NDUFC1, FN1, TM4SF1, LEPROTL1, EMP1, MACF1, MYDGF, MT-ND2, MAP4K4, MYH3, RASA4, RWDD1, PPFIBP1, TUBB6, SCCPDH, GK5, HERC4, CXCL8, PREB, CPA4, PCNA, CALHM2, ARHGAP24, MRPS7, TCEA2, SH3BP5, TRIM16, ITGA11, FOXC2, AZIN2, CNN1, MLLT1, ZNF469, SESN3, BABAM1, MYCBP2, MZT2A, ARID1B, SH3PXD2A, GIGYF1, MAPRE1, PSME1, TMEM167A, CLIC1, CEMIP, ETV1, BBX, FCGR2A, NDUFA9, IFI27L1, ALPK2, IGF1, CDC123, RPL37A, TAGLN, ATG101, ELOVL5, PHLDB2, AP1G1, WSB1, MICOS13, IFT52, EIF2A, TIMM17B, ADRM1, DAB2, GLT8D2, UQCRQ, MOK, BCL2L1, CTPS1, UBE2R2, SMAD6, TMEM248, CCNYL1, CYB561A3, MED21, GREM2, RAB11FIP1, IRX3, DHRS3, TJP1, PEAK1, EPHB6, FAM171B, CMBL, APP, RPL9, EMC3, GLIS2, COX7B, RETREG2, SPAG9, LY6E, MYL12B, KRT10, VDR, COPZ2, OLR1, BMP4, IK, DSP, KTN1, ACADVL, PTGIS, PALLD, AHSA1, TRIOBP, BUB3, DNAJB4, RCC1L, PICALM, SNX18, SIGMAR1, DGKI, BUD23, CMSS1, FOXO3, GREM1, MRAS, COPRS, SLC48A1, ZHX3, INHBA, COL8A1, MSN, CALM2, MT1X, LDB2, POSTN, PLA2G12A, SF3B5, RPS12, PSMB7, EMG1, SOX9, IL6, ACOT7, ZEB2, MYL9, SERPINE2, NME6, LIMS2, SYNE1, C1RL, MT-ND6, RPS20, KNOP1, SOX4, MEX3A, GJA1, RPS10, MIF4GD, SLFN11, CCDC85B, LAMB2, RPS27, SCAMP3, MYLIP, OLFML2B, MORF4L1, BIN1, RPL13A, RAB3B, COX17, IER2, KRT7, RPL7A, SSBP1, CALR, MCL1, C1orf21, ECM1, MBOAT7, SHC1, ANKIB1, PRDX1, ATP5MF, MCUB, CNTNAP3B, LUM, CBX5, IFNGR2, PAQR7, NBL1, PDE1C, KIFBP, SLC3A2, JUND, S100A3, CETN2, HLA-E, SIRPA, SQSTM1, MORF4L2, RSPO1, ZBTB16, GLIPR1, NCOA3, MBNL2, ZFP36L1, CD302, TMEM220, EIF2AK2, FSTL1, RPS11, SUSD2, NHERF2, MTHFD2, CDC20, NRIP1, GSTM4, EMILIN1, CCND1, AXL, ZBTB38, DSTN, LMO4, CDH3, ECM2, EMP3, SET, PDGFC, ALDH1A3, NLGN2, MDH2, ARMC8, HIP1, OLA1, RAB5C, SAA1, LGALS1, PSMA3, DBI, TXN, SCML1, MAN1A2, MFGE8, GTF3A, ARMC9, PLEKHA4, SLFN5, TUBB4B, GNAI2, MRPS6, MVB12A, CABIN1, SMIM14, SFT2D1, TUBA4A, PDIA3, COPS6, EIF2AK1, CTNNB1, PXK, SAMD9L, SH2D4A, FZD4, LAGE3, MDM4, CFL2, CXCL6, APPL1, THY1, ETFRF1, SERPINB6, FAM20C, RBM42, TPI1, SLC9D1, INSIG2, BANF1, RAP1B, GMPR, MOB4, PTGER2, PCBP2, HLA-A, TOMM40, PGRMC1, NCBP3, LGR4, TSPYL1, VGLL3, BTG1, C1orf56, ID4, MXRA8, SSNA1, CALM1, GFRA1, UXS1, PHC2, ADAMTSL1, TMTC1, CFAP97, CCDC107, RPL37, PET100, HCCS, COL5A3, RUNX1, SCAND1, BRI3, SNRNP25, GLS, SHMT2, NNMT, SGCB, SLC5A3, MICOS10, NPC2, DPYSL3, FKBP5, SOCS5, IRF2BPL, MIF, DDX21, FNIP2, ARPC1A, GGH, ILK, CDC42EP1, GLUD1, RPL34, LSM4, RARRES1, OSBPL1A, AK5, ACTN1, MAP2K3, NEDD9, APOLD1, GCNT1, SLC1A3, ITGA10, RAC1, STEAP1, SDCBP, LAMA4, SLC38A6, IMP4, FNDC1, MFAP5, IAH1, GALNT2, TNFAIP2, TRPC6, LMAN1, RNF5, UQCC5, GTF2A2, RIMS1, ADAMTS1, BCL9L, TMEM42, SYNE2, CNIH1, IRAK1, F2R, TUBA1C, GOLGB1, NPR3, DHPS, RNF213, SFRP4, MTCH1, CTTN, TIMM50, GADD45A, PSMB1, RNF144B, DHX29, SYNRG, RASSF1, GTPBP4, FIBIN, EGR1, FKBP7, CHLSN, OLFML1, THOC6, PSMB6, SLC12A8, CITED4, HPRT1, PHLDA2, UQCRB, MSRB1, ARL13B, PTN, CTSK, DENR, BASP1, COL5A2, EPS8, RAP2B, ARL14EP, EXT1, CAMK2N1, PDCD10, NATD1, LTBP3, ZFP90, PDLIM1, TGFBI, PSG5, CALM3, DDAH1, SELENBP1, UBB, ATP10A, TRUB2, C11orf96, ARRDC2, NABP1, REEP3, CCND3, SNRPN, SVIL, GDF6, CAPNS1, NAV1, SERTAD2, P3H2, FNTA, ENAH, DDR2, MT-CO3, POLR2K, GABARAPL1, POLR2L, H2BC15, NTM, RPS19BP1, OXTR, FADS3, RPS28, BAD, NQO1, RPS27A, FAM32A, EXOSC7, MTX1, C1GALT1C1, SH3BP4, RAB7A, PSAP, TMEM120A, MZT2B, RFLNB, MT2A, FEM1B, TWIST2, RFC1, MORC4, AIMP2, ARL6IP5, NINJ2, AUTS2, SRGAP2B, LRRK1, NME4, MYLK, KCNK2, GNB4, TPGS1, MARCKS, SAMHD1, HINT2, PIEZO2, MAD2L1, COL6A3, PDHA1, RPL28, MSRB2, NHS, EIF5A, TFDP2, LAMP2, SRSF3, KANK1, PLS3, AKT3, PFN1, CCNL1, SUMF2, MFSD6, KLF9, LYPD1, CACNA1C, CXCL16, NR3C1, SGIP1, GET1, HYCC1, A4GALT, ASH1L, MLEC, AJUBA, RPL23A, SLC26A6, MOB2, NTRK2, LTBP2, PDIA5, ZSWIM6, TRIM7, DPYD, ARL4C, SMIM10, CTSL, SPATS2, PCBP4, SPOCK1, ATIC, ICAM3, NID1, RCN3, ATP1B3, FRZB, TIMP1, MOXD1, UAP1, LEPROT, ING4, THSD4, EPHA5, TMED9, PPDPF, RPS15A, BRIP1, ASPH, STING1, SYNGR1, FHL1, PTPRS, ATP6V1G1, PSD3, CHMP4A, SDHC, PRAF2, CTHRC1, DUT, SERINC2, RPL4, CLIP1, TRA2A, DNMT3A, RPL3, PTPRF, KCTD9, H2AC6, TMEM128, DNASE2, CDH6, PHB1, TNS3, ARL2BP, HMGN1, FAIM, TM4SF4, C8orf34, TMEM165, PRMT1, ETHE1, GNL3, SMIM3, ASPN, PPP2R3C, ASAH1, CDH11, GALNT10, ROGDI, SPINT2, OST4, SNED1, CFDP1, GOPC, CD9, PDCL, DSEL, HERC2, TNIP1, TP53BP1, MRPS18B, ELF1, RPS29, FDPS, APEX1, TGFB2, HINT1, ARHGDIA, NEGR1, PHIP, NTMT1, FZD6, DDX1, LRRFIP2, UBE2E1, TNRC6B, NPM1, GNAI3, UBE2C, PABPC1, BACE1, EIF4A3, CD59, VASN, SLC52A2, ITPA, SRSF6, ARID4B, KPNA6, PABPN1, MPHOSPH8, MXI1, FAM43A, RPL7, ELL2, NDFIP1, ROCK1, RPS8, NR2C2AP, SLC38A2, POLR2J3, HDHD5, FZD2, PA2G4, IGFBP4, FKBP1A, BRD7, NME2, EBF1, TMA7, P3H3, PRRX1, TMEM50A, TAF13, LEP, SIX1, TXNRD2, IFI44, PGM2L1, HEBP2, RPS3A, ATOX1, AKAP12, RDX, LPIN1, ITGA3, CALCOCO2, METRN, CAV2, PLAC9, TSR2, SKIL, PTPRK, TMEM141, KCNE4, NSMF, ZNF22, PLCB4, AAK1, CNIH4, GLRX5, TMED1, HNRNPUL1, ZEB1, DNAJC3, YWHAE, SETBP1, ELOVL1, MT-ND3, METTL9, RPS4X, MGP, MT1E, HMGCL, FSCN1, RPLP2, CH25H, IGF2, CADM3, SMURF2, ZNF629, DNAJC6, SPCS3, FLRT2, WDR70, ANAPC16, AKAP9, CCDC68, ZFP36, IL11RA, ITGA5, SLC25A4, MANBAL, C19orf53, ABCA8, GARRE1, CCAR1, SLC14A1, MYL12A, JPH2, AHI1, IFT57, SERINC3, TMEM123, EIF5AL1, AIMP1, RABGAP1, ZNF106, MRPL27, SLC6A6, CCT8, YIF1B, LEPR, RPS25, MRPS18A, ITPRID2, TRNP1, IGFBP5, TAFA5, MYL6B, TRAPPC4, HNRNPH1, IMPDH1, PTPN14, STC2, RBMS3, NAA38, SRP14, C2CD2, TMBIM1, PIAS2, GOLM2, CDKN2C, IER3, FGD4, PLIN3, TMEM109, UQCR10, ADCY4, CHTOP, NREP, RGMB, NIPBL, FAM50A, SPATA20, FAM174C, NFKBIZ, DUSP23, FSTL3, WASHC4, TRIP11, SCUBE3, EIF5, SCN3A, COLEC12, MLLT11, SRGN, REST, ACTG2, CAPZA2, RNH1, CKB, ARRDC3, ADAMTS7, JDP2, HNRNPA1, SDC4, HSPB1, IL13RA1, RALBP1, PRUNE2, MRPS2, PSMD13, TTYH3, HHIP, DKK1, CNRIP1, COL7A1, ACTB, KAZALD1, TIMM13, DCBLD1, TCF7, BEND6, MRPL53, RGS2, PDLIM5, REX1BD, NIPSNAP1, DIXDC1, DST, PITX1, SNX9, BAX, TYMS, ANXA2, PYGL, MRTO4, ADAMTSL4, CLIP3, PLIN2, TMEM158, GALNT5, MT-ND5, TSLIG3A, FOXS1, IDH3G, GXYLT2, UBL3, PPP1R7, FASN, SRSF2, RHOBTB3, MGST1, SYNPO2, MYO1C, SYNJ2, UCHL3, TFPI, ACVR2A, NR4A2, DNPH1, MRPL47, PIN1, ID2, CAP2, ADGRE5, NFE2L1, HOOK3, THBS3, CEP290, ARL4A, SMIM29, ARHGAP6, GAS6, TXNIP, SRSF5, VPS25, MMP24OS, PSMC3, CRYAB, TPD52L1, MRPL54, FGF7, GAMT, ADORA2B, ANKRD26, POLD2, SYPL1, CFH, COX7A1, BMP1, PPP6C, ENDOD1, GNPNAT1, RHOG, RNASET2, TNFRSF12A, EDN1, HNRNPA0, LDOC1, CCN2, GLA, CYB5R3, CSNK1A1, SCAF11, MRPL52, RPL30, ANXA1, DPM1, RB1CC1, MICAL2, PPIA, MAPDA, NRG1, SRP54, KCTD12, DDA1, OAZ2, WDR74, ZFPM1, DRAM1, CIBAR1, NF1, ZZZ3, TSC22D3, FKBP14, RAB30, R3HDM2, CKS1B, TPST1, EEF1A1, GPRC5A, SLC2A12, CD74, C1S, HK1, C5AR2, FAT1, RABAC1, RPL32, LIMA1, MT-ND4, BRINP1, TIMMDC1, ZRANB2, NENF, IGFBP6, TMX2, CCT7, CDK2AP1, SBSPON, DCLK1, PCMT1, LRRC8A, VEGFC, VMA22, ATP6V1B2, FRMD6, CDK10, EIF2AK4, PTGFRN, TMEM11, CD44, CUL4B, RPL22L1, PEF1, TLE4, SAT1, MDK, DTD1, DNAJC2, PSMD6, GRK5, CPPED1, PHF19, CDK14, KHDRBS1, NOP16, PTX3, GCLM, ASL, SECTM1, NRP2, PSMC1, DHRS7B

Column: DataSheet2.xlsx-Pre_vs_post_osteogenesis-Unnamed_8
Caption: Click here for additional data file
Genes (63): PKN2, RRBP1, TCEAL4, KRT18, MT-ND3, RPL31, PPP1R14A, RPS21, IGFBP5, LRRFIP1, MT-CYB, TRIP11, HES4, MT-ATP6, MT-CO3, SMCHD1, RPS17, TMSB10, MT-ND5, CRABP2, MT-ND4, CALM1, HNRNPUL2, UQCRB, REV3L, RPL22, MT-ND1, SERPINE2, JAG1, DICER1, DIXDC1, GTF2A1, CILK1, LUM, MT-CO1, SPATS2L, ENAH, HCFC1R1, MT-ND4L, CPM, POLR2L, NQO1, RPL41, CCL2, FKBP5, IGF2BP2, PF4, SERF2, LEPROT, EPS8, EVI5, IGFBP2, MT-ND2, VANGL1, TRIM44, RPL34, DNAJB14, FHL2, SPAG9, FTL, MDK, MT-ND6, MT-CO2

Column: DataSheet2.xlsx-Pre_vs_post_osteogenesis-Unnamed_15
Caption: Click here for additional data file
Genes (1122): BSG, PABPC1, PRPS1, RPL12, COL1A2, LAMB2, HNRNPA1L2, RPL15, SH3BGRL3, SNED1, NAGK, GALNT2, NREP, RABAC1, CCDC85B, GLUL, H4C3, MICOS10, NDUFB11, ANKRD13A, REEP3, RPL5, ATP1A1, TCEA2, ZZZ3, RUNX1, DKK1, HSPA12A, NLGN1, EEF1A1, CLMP, OXTR, MYL9, PKIA, NBL1, GLS, PDLIM5, MZT2B, GLIPR2, RPS10, RPL34, DUSP1, RPL31, TMSB10, COX14, NRP2, C19orf53, SCN3A, RPL27A, SCN9A, CAMTA1, LRRK1, BEX3, MBNL2, GADD45B, FSTL3, HIPK2, ATOX1, RPL22L1, RPL6, C1orf54, BAALC, INHBA, NDUFB6, SUMO3, RPL35A, GTF2A2, PLAC9, COX8A, PSME1, RBX1, SNRPF, TUBA1C, TANGO6, FHL2, OCIAD2, PF4, LGR4, MMP24OS, VEGFA, DDX21, FBXL5, TRIOBP, PIM1, CETN2, PTGIS, BOLA2B, TPT1, NDUFB7, IGFBP3, MT-ND1, PXK, WWC2, FTL, TAGLN2, DNAJB4, RNH1, NRG1, RPS14, MALT1, CCDC107, COPS9, MAN1A2, APELA, IER5L, HSBP1L1, TCEAL4, VGLL3, EIF2AK4, HNRNPL, PRDX5, TEAD2, MTHFD2, NDUFC1, ENY2, NENF, CLDN11, RPS12, IDNK, GNG5, RPL22, BIN1, HSPA9, PPDPF, PHKG1, RFX1, PHB1, GGT5, EGFR, PBX1, RIDA, PTMS, CRYAB, CALCRL, APCDD1L, C5AR2, COXFA4, SIVA1, LARP6, CAMK2N1, SH3PXD2A, IGF2, MSN, PHF1, RPL36, AP2B1, C1orf21, SNRPB, PCBP4, AIG1, RPS27A, TM4SF4, HCCS, MAGED2, PEAR1, IFI44, PLEKHA4, PALLD, NACA, STARD10, SYNC, B4GALT5, ANXA6, CST3, PRRC2C, BOLA3, IRS2, ACTA2, CCN5, SAT1, ARLN, HES4, CDH6, RPL9, FOSB, CUL4B, ZBED11, EIF4A3, IL6, RPL23A, EIF4A1, IFI6, NDUFA1, AP2S1, COX7B, EIF3L, UQCR11, TUBA1B, ENG, SLC12A8, CCNG1, LRRC59, SUMO2, FAU, COTL1, BASP1, CD68, C1orf56, PSMB7, IGFBP5, ADRM1, PLEC, NDUFA2, ARHGAP11A, DKK2, LIMA1, VPS28, SNRPE, TMEM200A, TM4SF1, JPT1, CYB5A, RPL14, GAMT, ADAMTSL1, COPRS, MIS18BP1, NEK6, RPL37, ATP5MG, NDUFA3, FLNC, GPX1, SYNJ2, KCNK6, PIGT, INSIG1, GABARAP, YIF1B, DLX2, RPS3A, FOS, NR2F1, CCNB2, IDH2, GAS6, ITGB1, LSM8, RPS19, FLNA, STK38L, FH, GNB4, EPS8, CFDP1, NR4A2, VAMP5, SVIL, COX7A1, NFU1, HHIP, HMGN1, IFI27L2, RPL7A, COL7A1, TMEM14C, BCL9L, CLIP3, TGFBI, RPLP2, TPRKB, ASXL1, FNDC1, UBE2S, NBEAL1, GALNT10, MKX, RPL3, COLEC12, MYDGF, TPI1, BMP4, ABCC3, UQCRH, RPP21, CHLSN, RPL28, CTDNEP1, FSTL1, RPL7, COL1A1, LNPK, SPOCK1, ENPP2, IMMP1L, PSMC5, HEBP2, SIX1, HIF1A, ACTB, SLC25A43, CYB5R3, APOBEC3C, MFGE8, GXYLT2, BMP1, VEGFB, PTX3, CBX1, RPA3, GK5, RPL19, CKB, ALPK2, CALD1, ETV1, FERMT2, SEMA3C, CDC42SE1, PHPT1, CDC37, ADCY4, H2AJ, FOXD1, LUM, NDUFB3, UGCG, CHD3, KCTD12, DHRS7B, TUBB3, LDHA, HES1, CDC42, IFTAP, RPS18, NMT2, CALR, CRISPLD2, SLC16A2, PRADC1, HDDC2, ZNF469, CKS2, ID2, TOMM5, RPS8, POLR2L, SRGN, TNRC6B, DCLK1, RSRP1, RND3, SERPINE2, RPL13A, P4HA2, TMBIM6, RPL30, ERBB3, UBE2N, ACAA2, CD44, KCNK2, PCGF5, H2AC20, FAT1, LY6E, LAMTOR4, RPL41, DCN, TXN, REEP5, RAB11FIP1, SH3BP4, FABP3, MAP1LC3A, THY1, TIMP1, CFH, NFATC4, RPL21, RPS2, PLAU, MAP1B, COL4A1, OLFML1, TMED9, ESD, SUSD2, TMEM258, RPL39, ENO1, UBL5, OLFML3, VEGFC, RPS27, ANKRD29, AK1, NLGN2, ASL, FN1, WDR1, ZG16B, UQCR10, SCG5, IARS2, CYC1, UXS1, XYLT2, MORF4L2, SNX3, NCS1, SOX4, DRAM1, OLR1, RPL23, EVL, RPS16, MGP, RPS24, SDC2, ODC1, IER2, TUBA4A, VPS25, MNS1, COL4A2, STC2, RAB1A, FZD2, TRPC6, ATP5PO, PTPN14, COL6A2, VAT1, SLC25A3, C1orf53, CITED4, LMCD1, SLC48A1, LGALS1, TMEM14B, NCAPD2, CISD2, WTAP, SOCS3, CDH11, MFAP5, CCNL1, DHFR, TFAP2A, GPKOW, CDKN2C, EGR1, CCL2, RPL10, RTN4, CTSK, FGD4, SPC24, NFKBIA, WDR18, STK17B, TTC3, BTF3, BPI, TOP2A, ATP5MJ, ENC1, RPL37A, TXNIP, RPS17, NLRP1, TAGLN, CALM3, RPS26, S100A11, CMC2, COX16, LOXL2, C1S, PSG4, CTNNBIP1, ATP5F1E, RPS29, RPL24, ATP5PF, SET, GFRA1, MYLIP, TNIP3, SSB, BNC2, TIFA, NAV2, AFF3, CBR3, HPCAL1, PAFAH1B3, SLC14A1, CCDC88A, NID1, TRAPPC1, GALNT5, TLCD4, CMTM6, MEST, NBPF26, ANKRD1, SPAG16, APOD, CHMP4B, COPZ2, TMEM11, SORT1, NBPF14, HSPE1, TSPO, CENPU, ERRFI1, LASP1, SUB1, MORN2, NDUFB2, POSTN, CFD, CLU, ARHGAP11B, NDUFS5, VTI1B, ACKR1, ADAMTS7, CARM1, SRM, GSTP1, FTH1, UBE2L6, FSCN1, ACTC1, LIMK1, DPYD, ACVR2A, CFI, MARCKSL1, PTGFRN, SECTM1, RPLP0, ELN, TCEAL3, GLRX5, TUBB6, IMPA2, KRT10, SPECC1, HEG1, PCBP2, RAC1, COL5A3, MDK, NUDC, FHL1, TFPI, COX6B1, TXNRD1, HLA-A, CYBC1, ECI2, VMP1, CCN1, CPM, RPS15, QPRT, FAM162A, PRR7, NDUFB1, ADH1B, SKIC3, S100A6, LAMB1, GTF3A, MRPS34, RPL11, SRSF2, COMP, MRPL52, COL11A1, TMEM205, TOMM7, RPS4X, NHERF2, AMFR, ZCRB1, TLE4, ACTN1, RAB1B, HTRA1, PTN, FBLN1, UBC, EIF5, TMEM97, PITX1, RPL13, CCNI, FOXP1, CHN1, FRY, TPD52L1, PFDN5, NFIX, ARSJ, ARHGAP22, AJUBA, LMO4, GULP1, MRPL23, HINT1, LARGE1, MYL6B, MZT2A, SPATA20, EXT1, YIF1A, MOXD1, LEPROT, ALCAM, VKORC1, TRIM16, NEIL3, SCUBE3, CDC42EP1, MOK, EIF3F, RFLNB, ING2, IRF2BPL, YWHAE, DRAP1, TKT, TCF7, TSC22D3, SH2D4A, ATP5MK, RPL39L, BCL3, LSM6, LOX, PIM2, SERPINE1, SGO1, CHCHD2, ADIRF, PHACTR2, NDNF, RALGPS2, AXL, RPS5, JUN, RPL17, MCL1, CEP55, CADM3, LPP, NFIA, LAGE3, RPS9, SLC6A6, GREM1, CXCL12, PSMC3, RPS4Y1, SRSF11, TMEM256, SEC61B, HMOX1, COPS2, DENR, RBIS, PSMD7, COL8A1, SELENOM, RNF145, METRNL, DGCR6L, BHLHE40, ATP5MC3, PFDN4, PTGES3, DHRS3, PCLAF, CMSS1, NICOL1, FKBP1A, PDE1C, NDUFB4, GLIPR1, LSR, SCD, TTC39C, PSMC4, GLIS2, UQCC2, UCHL3, RWDD1, PLK2, CTSD, CTNNAL1, KIAA1143, FOSL2, CTHRC1, SMURF2, CENPE, RABGAP1, COX5B, PYGB, BLVRB, ATAD5, LRRC75A, MCFD2, NAP1L1, FKBP8, MYL12A, LDB2, TBCE, DAB2, RPS25, KRT19, NME2, COX6C, SGIP1, RCN3, AKAP12, EBAG9, NUCB1, UBA52, SERTAD4, ZNF254, RPL38, TRAM2, NOTCH3, FEZ2, RPS3, FKBP5, APOLD1, ALPL, OSBPL3, GEM, S100A13, RPL36A, PER1, MGLL, TMEM14A, MT-ND3, DCTN3, PRUNE2, TCEAL1, HNRNPU, SPOCD1, SLC16A3, GOLGA4, UAP1, ANXA1, KTN1, NSA2, BICC1, ILK, HAS2, COX20, MIF, LDLR, RARRES1, EPAS1, HNRNPA1, ANGPTL4, CXCL16, DYNLL1, IDH3B, LEPR, LAMTOR1, CCNA2, BAMBI, CENPV, ECH1, NDUFA11, IFT25, F3, CWC15, ELOB, HAPLN1, ADAM12, COPS8, GYPC, SNRPN, PHLDA2, RDX, UPP1, FAM171B, RPS28, GDF5, ADAM19, ARF1, RPL4, AARD, JAG1, RPL26, NRP1, ENAH, HDGF, TGFB1, PRDX6, PSAP, FMO3, MARCKS, CCAR1, COMMD6, STMP1, ACOT7, HNRNPUL1, ASS1, NUPR1, METTL9, NDUFB8, UBE2V1, NIPSNAP1, KRT18, HLA-E, TXNDC17, CTPS1, PLP2, PSG5, MASP1, CBX5, ANKRD12, DBI, RAD23B, NEXN, NTN4, MFAP2, DIXDC1, TMEM158, TUBB4B, PRR11, LMNA, H1-2, CPA4, FRZB, SLIRP, STAT1, LAPTM4A, RBMS3, VIT, CADM1, PHLDA1, ALDH1A3, JUND, CRABP2, IGFBP2, THBS1, NDST1, MLLT1, DSP, PICALM, ATP6AP2, MAPRE1, CXXC5, RPL35, MYLK, UQCRB, CKAP2, UQCRQ, ARPC2, CTNNB1, CCND1, RPS13, LSM2, FOXC1, DSEL, TMEM130, NAA38, FMO2, NT5E, PPP1R14A, PSMB8, NDUFAF8, CCDC68, PTPRK, C5orf46, CEMIP, ADH5, MLLT11, BGN, LYPD6B, PLAT, SNRPG, TIMM8B, MID1, LAMA4, MAP1A, PLEKHA5, RPL10A, CXCL1, SAA1, SGO2, SREBF1, SON, PDGFC, TFDP2, PPP3CA, IFNGR1, RACK1, KHSRP, ADARB1, LOXL1, RPL32, UQCC5, ACTG2, PTGS2, RGS4, FGF2, COL3A1, SLC39A10, MXI1, HSP90AA1, ERH, ELOVL6, SERINC2, ATP5ME, RAI14, PLOD2, RHNO1, MCM7, IGF1R, PSMB9, SDC4, HMGB2, RHOC, SNRNP25, RPS7, EMP3, RGS10, SNX29, POLR2J, RPLP1, ARF4, DDIT4, CD151, OMD, PRRX2, IGFBP6, LRRCC1, SYT1, NISCH, ROMO1, SLC38A2, LSM3, IGFBP7, ACAN, EBF3, EIF5AL1, PSME2, MT-ND6, CD63, SORBS2, ITGA10, KRT8, RETREG2, NOP56, CNN3, RPS15A, GRAMD2B, RAB13, RPS6, ATP1B3, GPRC5A, PPIA, SLC26A6, ANKRD36C, THBS2, GLT8D2, NQO1, ATXN10, RPS11, PSMD8, IFT57, CCT7, MCUB, PLIN3, PCMT1, PGK1, ITGA3, STAC, MT-ND4L, CD81, SRP14, LYPD1, NUCLEOLIN, SERTAD2, PPP1R12B, POLR2I, EML4, SMIM3, MTHFS, ZBTB16, LRRFIP1, MRPL33, TENM3, ST13, NDUFC2, BIRC5, SEMA5A, CYP1B1, C1GALT1, ATF4, NR4A1, RTKN2, SFRP4, MAMSTR, RHOBTB3, LTBP1, MORF4L1, GCLM, IL11RA, OST4, TNC, SPCS2, DBF4, ADAMTSL4, DNAJC19, CCN2, EFNA5, CD59, PLCB4, PTPRS, ITGA5, RPS23, CCDC80, CKLF, ZNF106, EPHA5, COX7A2, HM13, TMTC1, MMP2, RPSA, SULF1, DEK, C14orf132, POPDC3, CDK2AP1, AHNAK, TNS3, ATP5MF, SKA2, EEF1B2, ZFPM1, RBMX, RPS21, DEGS1, DUSP23, PGRMC2, CXCL8, C2orf76, ADAMTS12, KMT5A, RPS20, MSRB2, CDCA2, PLAAT4, H2BC15, RPL18, ANXA2, RILPL2, PSMD13, EIF5A, NEGR1, MAP4K4, MICAL2, TBCA, ITGAE, PET100, SLC35F6, MYO1C, PSD3, SVIP, ASPM, MEIS2, NDUFA13, RPS6KA2, C1orf122, RPL27, LEP, NET1, NPR3, ATP5IF1, LSM12, HCFC1R1, UQCRC1, UBL3, CIRBP, ARL6IP5, SERF2, TMA7, C11orf58, CDH13, COL5A2, DHX30, PLXNA2, CAP1, CYP24A1, NEDD4L, GABARAPL1, HSBP1, WNT5A, TMEM50A, GREM2, CORO1C, ATP5MC2, MLF2, VDR, IFT52, AHDC1, PYCARD, GPX4, ALDH4A1, ROCK1, SPRY1, HSPB1, RAMP1, COX7C, ANKRD26, B4GALT1, LRRC32
